Paper: PMC12474403
Source: Rummagene, which extracts columns of genes from supplementary tables. Genes are given as human symbols even where the study used another organism, and not in the table's order.

Column: vetsci-12-00867.nxml-Table_2-Investigated_Marker; vetsci-12-00867.nxml-Table_3-Gene
Genes (9): SERP2 IL10 OXSR1 STIP1 PRDX2 CD46 CHL1 IL6 PRDX6
